Paper: PMC12627800
Source: Rummagene, which extracts columns of genes from supplementary tables. Genes are given as human symbols even where the study used another organism, and not in the table's order.

Column: 41598_2025_23072_MOESM1_ESM.docx-0-Function
Genes (11): ATP5PF, F10, F11, F12, F2, F3, F5, F7, F8, F9, MAMLD1
